Paper: PMC5138199
Gene lists read by software from the paper's tables and supplementary files (Rummagene). Names were converted to human gene symbols, whatever the organism studied; row order is not kept.

Column: fimmu-07-00574.nxml--Unnamed_3
Genes (6): CCR7, CD44, CTLA4, IL7R, KLRG1, SELL
